Paper: PMC7816148
Source: Rummagene, which extracts columns of genes from supplementary tables. Genes are given as human symbols even where the study used another organism, and not in the table's order.

Column: 12864_2020_7359_MOESM5_ESM.xlsx-Sheet1-Name; 12864_2020_7359_MOESM4_ESM.xlsx-Sheet1-Unnamed_1
Caption: ways, and one gene was regulated by multiple lncRNAs. For example, lncRNA MSTRG.14220.1 and MSTRG.2144**5**  Additional file 5. Immune related lncRNAs
Genes (39): ANXA5, ASCC1, CREBRF, GOLM2, SHISA6, BHLHE41, EHD3, ARID1B, RAI2, DNAL4, TMED10, ACAP3, TMEM50A, C1orf159, CTSZ, RPL12, ALS2CL, PTPN2, AMD1, ATP5F1B, MCTP2, RBM47, RPL36, BAG3, CTNNBIP1, DPP4, ENSA, PSMD2, HPGDS, CSF2RA, LRRC56, C1QBP, CRLF3, QTRT2, ATP6AP2, SLC9A8, CD81, VPS18, RGS2

Column: 12864_2020_7359_MOESM3_ESM.xlsx-Sheet1-Unnamed_7
Caption: bp downstream of MSTRG8180, was considered a potential target gene of MSTRG8180 (Additional File **3**)  Additional file 3. Cis-target lncRNA prediction
Genes (23): BCLAF1, PELI2, HIBCH, FZR1, MSTN, MAP7, CACTIN, MFSD6, MFSD12, NFIC, SHISA6, NEMP2, MTFR2, BBX, PDE7B, AKAP19, DOHH, GIPC3, HMG20B, NAB1, TMEM260, PIP5K1C, TBXA2R
